Paper: PMC10620096
Source: Rummagene, which extracts columns of genes from supplementary tables. Genes are given as human symbols even where the study used another organism, and not in the table's order.

Column: 41586_2023_6657_MOESM9_ESM.xlsx-APEX2-YIPF3-Gene_Symbol
Caption: proximity biotinylation (EBSS + BafA1, 3 h; Extended Data Fig. 7c–i and Supplementary Table **6**)  Proximity biotinylation of YIPF3 and YIPF4 (APEX–YIPF3 and APEX–YIPF4 with and without LIR motifs) with and without EBSS. Relevant to Fig. 3 and Extended Data Fig. 7. In .xlsx format. Details of the experiment underlying this data are provided in a tab in the table
Genes (1619): TMPO TNIK ACTA1 ABHD5 DDX5 SLC25A6 GPHRA CRIM1 EEF1B2 SAR1A SRPRB C1QBP LITAF LANCL1 ERLIN1 AFG2A MAP7D1 AARS1 GLRX3 TIAL1 RABGAP1 ATAD3B HSPD1 UBAP2L TPM3 HARS1 NAMPT EDEM3 ALDH3A2 CAMK1D COPS2 P3H3 NUP133 YAP1 RANGAP1 HAT1 CLTC UBA1 VPS29 PMVK CSDE1 SRP68 CRBN PRDX5 ELAC2 C5orf15 YARS1 MYOF PRPSAP1 SEC22A MCMBP TSR2 EDIL3 ANXA4 PGM2L1 DNAJC10 HNRNPUL1 ECE1 SEC22B MSMO1 LMBRD2 MT-CO1 CCT2 ATP2A2 RUVBL1 HEATR5A DNER SACM1L MYO1E EIF3K IKBKG GOSR2 C8orf33 VAPA CPPED1 MACROH2A1 DNAJA2 CYRIB INF2 SMAD4 RAB6A PON2 SYNM FAM120A EZR NTMT1 RAC1 SLC25A20 RAE1 STAT1 ITPA U2SURP NT5DC1 HNRNPM CCNB1 ZNF598 LAP3 RBM14 DPYSL3 DDX46 STRAP LAMTOR2 LPCAT1 TRIP10 CANX SPTAN1 LRRFIP1 TUBA4A SMC2 LDHB GARS1 SRSF1 PGRMC1 ARFGEF1 CYB5R3 CTIF SYNGR2 TLN1 HSPB8 RPN2 ARMH3 KHSRP CAT CD63 YIPF3 LRRC57 SCFD1 TARDBP MANF ABI2 PPME1 ARL1 AKR1C2 GET3 PSMA2 HNRNPAB CMPK1 PPP1R14B PAICS CMBL EXOC4 CALCOCO2 SQSTM1 PFKP CAPG NOP58 GORASP1 CERT1 PRDX1 PPP2R2A NUP98 RPL18 NUDC DPM1 PI4K2A EIF3L TARS1 TMEM181 PICALM HBD PPA1 SMOC1 NUP37 MT-CO2 FUBP1 LTA4H HEXA NLN PARP4 PCBP2 TENT5A LAMTOR1 TOR1A ZDHHC17 IMPDH2 GFPT1 TMEM230 H1-4 UBAP1 SLC35C1 ATXN10 RAB3A MTCH2 CLUH EIF4G2 LARP1 PRDX3 TBC1D5 RAB2A RCC1 DYM ITGAV ERP44 STX16 DBN1 SNCA DNAJC2 MOB4 RAB1B GORAB PRPS2 COLGALT1 FMC1 LASP1 FN3KRP LPL TRIP13 EIF3E GAK TPT1 EIF3D ADO RBM22 ACO1 RPLP1 TMEM59 DDB2 LRP1 TBCA CARHSP1 SRRM1 COG3 PCMT1 B4GALT1 ACADVL HNRNPA3 HBA1 RPL13 LRRC59 KTN1 FDPS STEAP4 PRDX4 GGT7 ARF6 TOMM40 ADGRD1 TIPRL RUFY1 OXCT1 ARFIP2 S100A4 OXSR1 ENSA ACTL6A NENF SYNGR3 CYP51A1 SLC3A2 GLG1 NPM1 CDK5RAP2 EIF2S3 ANXA6 FERMT2 PDLIM5 SEC63 DHFR YBX1 DDB1 FKBP4 EFHD2 THUMPD3 TUBB4B MAT2A DARS1 PUM1 CTNNB1 TMEM109 NUDT5 STX10 PA2G4 TFG MON2 HNRNPL SERPINB1 SAFB2 RPS25 GJA1 RPL11 DDX39B HSPA9 RAB27A ATP6V1C1 VIM SEPTIN8 OCIAD1 BSG NAA15 ARFGAP3 ATP6V1E1 DDX3X EHD1 RB1CC1 RPL4 NOTCH2 LBR NOLC1 ACP1 AKAP9 SCRN1 CCT6A ALDOA VTN BCAR1 WDR44 STRN3 NNMT RPL27 MTMR1 ARFGAP2 TMEM87A CDKN2A LMAN2 GSTP1 TBCD ATP6V1A PCNA PSMA5 CARM1 EIF2S2 SLC35E1 FADS2 NONO UBA3 HSPA8 PABPC1 UNC93B1 GGCT DLGAP4 ALG1 ARF4 HPRT1 PSMD13 SYS1 NDRG3 ABCF3 CPT1A SNRPD1 KLC1 PLOD2 LAMP1 AP2B1 OPA1 ACAT1 RAB11B TM9SF1 AUP1 ERP29 ATG3 GORASP2 SYAP1 USP10 VDAC3 TBC1D15 LIMA1 HEXB SKP1 FBXO4 DHX29 PALLD ARFGAP1 LYSMD3 SLC30A6 ATP6V0D1 AHCY LMF2 CD44 TMEM263 MAGED2 PAWR DYNLL1 PRPF38A DTYMK AIP ILF2 AAAS PMM2 CLPTM1L SLC35A1 SLC4A7 NUCB1 RRAGC TBC1D8B COPS4 ATP5ME GOLGA5 TNS3 SPINK6 CLNS1A COL12A1 HNRNPH3 CLU CYP27B1 STAMBPL1 PTRH2 NEK9 MAP7 DDX20 PCCA AGTRAP FKBP9 MLST8 AHSA1 ICMT CLTA KARS1 PRSS21 CHORDC1 NUDCD1 DDX6 PYGL SIGMAR1 VTA1 RPL12 UBAP2 TRIP6 DMXL1 HIF1AN CRKL HSPB1 MCFD2 GCLM FHOD1 SEC24C LRPAP1 NARS1 PTGES3 PLA2G4A PSMD1 MAP1S WBP2 TWF1 PLS3 NRDC MSN DYNLT1 GRHPR KPNA2 XPOT ACACB CIAPIN1 MATR3 ANXA2 DRG1 ANKMY2 COG7 PSME3IP1 PARK7 MDH2 CCT7 NEDD1 ATP13A1 HNRNPR ADSS2 PTGS2 GOLGB1 SNX3 PLCG1 POLD2 BCAT1 PMPCA ZMPSTE24 DHX36 LRBA PGM1 EIF2AK2 TYMS TECR STT3A NCEH1 RPL7A SNX9 RBM39 SCRN2 UBE2L3 YIPF4 SLC39A14 VAT1 CNPY3 EPPK1 PRKACA RAD23B DRG2 MYG1 FAM114A2 P3H2 PPAT DSTN SCD RIC1 GLB1 CRTAP SCYL3 PDCD6 UPF3B HSP90B1 UGGT1 RAB5A PAQR3 TNPO1 CHMP5 ENO1 HSPA4 TCP1 SEPTIN10 SLC7A5 LARS1 TMED4 STK39 NCAPD2 IARS1 MYL12B BUB1B ENG CTPS1 PAIP2 SSRP1 NAXE TES RPS9 MAPRE1 VCP PGD CYB5D2 DNMBP NFKB2 YWHAH PPP2R5D RCN2 GPX8 RDX PREP IRS2 TBK1 UGDH EDC4 WDR41 NME1 FBLN1 HSPE1 CHST14 ELAVL1 TM9SF3 TPX2 AKAP13 LCMT1 P4HTM SDC2 TXNDC12 EIF3F COMT SLC16A1 SMAD2 NNT PLD3 IDH1 ACBD3 CCT4 EIF3J DDX39A EIF4A3 WDR77 G3BP1 PRKAA1 RPLP2 RPS6 PAK2 PSMD7 TPP2 GNAI3 DUT ERC1 USP5 CALU ASNS SEPTIN7 DIAPH3 RPL27A FSTL1 TJP1 AHCYL1 CAPRIN1 TMEM222 PPP3CA PTPN11 BOLA2 CLIC4 GNPDA1 PDE3A HNRNPH1 UBE2K TFAM BZW1 LAMB1 CLIC1 VPS26A TJP2 FLOT2 SH3GLB2 PEBP1 DDX1 ITGB1 HDLBP SPART SLC25A5 RPS6KA3 PTP4A1 MMS19 TXN VCL IQGAP1 FHL2 RAF1 GTPBP4 MYO5C RNFT2 SLC75A1 ZC3HAV1 DFFA TMX3 GNL3 DHX15 FLNA WARS1 CPSF7 PSMB5 ATP1A1 RER1 ATP5PD CAST SURF4 HNRNPA0 MIA3 GSTO1 AKAP12 PPIB CCDC47 RO60 NRAS UFC1 CCT3 FHIP2A PSME2 PDHA1 TBC1D13 COG4 ROCK2 IMMT AKAP1 STAT3 PPP2CA FKBP10 COPZ1 ADAR PRKAR1A RAB32 BLZF1 UBE2M FADS1 EIF6 CACNG6 TK1 RAN ALDH1B1 EPB41L2 CLPB DENR CNP HNRNPA2B1 SSR1 IFNGR1 RAB34 RNFT1 ATP2C1 IPO5 U2AF2 SMPD4 CLSTN1 CAMK1 CLEC16A AMMECR1 PTPN1 PPP5C RAB5B FHL1 EMD TM9SF4 TMEM214 PCID2 KIAA0319L DEK CNN3 RPS2 H2AX PCYOX1 NUP155 RRM2 PRMT5 HCCS B4GAT1 AP2M1 PDCD5 RPL19 SPR AP3B1 LNPEP PEX5 UBC GSTM1 NAP1L4 TTC1 HNRNPA1 NCAPH RPL24 HMOX2 APEH TSLIG3B PMEPA1 HACD3 TRIM32 ARCN1 CDC42 LAMC1 PSME1 TMX2 ELOC CSNK1E HNRNPF FLNB RABAC1 VPS4B COTL1 SRSF10 PCSK9 PAFAH1B1 GSR PGM3 ARL6IP4 PRKAR2A SPECC1 TTLL12 CHCHD3 NSFL1C CRIP2 TRAPPC8 CC2D1A PDAP1 NOL3 ESYT1 MAD2L1 ATP5F1C PRPF8 DDX21 THBS1 RACK1 KYNU TGFB1I1 ACTG1 PITPNB RTCB NUP160 EEF1G IK SLC25A3 PCCB COG8 SERBP1 POLR2B MARCKS RPS11 USO1 RPL23 LYPLA2 ABCF2 PIGS TNPO3 RAB7A DNAJC13 HACL2 NPR3 POMGNT1 PHPT1 NUP88 RAB14 ABCF1 DNAJC21 CALD1 CUL3 RAP1GDS1 STX5 HSP90AA1 RAB3GAP2 RPL5 PDIA3 MSI2 HLA-C PSMB3 EIF5A RANBP2 GPI HSP90AB1 ZYX ARL3 SUMF1 ATP5F1B TMEM115 SEC31A RPS26 KIF5B CCT8 COPE LRPPRC NUP43 SHMT2 PPIA PTPN23 SH3PXD2B SERPINB6 EGFR INTS6 LIMCH1 SH3GLB1 RPN1 AKR1C3 GNL1 PSMB6 HSD17B10 DYNC1H1 SGMS1 BUB3 SEC23B EIF4A2 PPP6R3 SEC24A SFN GALNT7 NUCB2 SLC30A7 ACLY SUPT16H UBXN4 SDF4 VPS26C TUBGCP3 SSR4 RPL6 ACTR3 ACTN4 TXLNA VDAC2 SEC13 ILK RNF114 GIGYF2 SOAT1 CSTF2T YY2 PRDX2 RPL35A RAB3GAP1 UQCRC2 H1-5 GTF2I COG6 ERGIC2 PDIA4 NR3C1 PACSIN2 DCTPP1 RNPEP PSMD10 PDE8B FBXO30 FKBP8 USP7 PABPC4 HSPA5 GBE1 TOMM34 TSG101 RAB1A CACYBP SNAP29 CKAP5 DNAJC8 GEMIN5 IPO4 CAV1 COPB1 ATE1 USP32 ELP1 ANXA11 SMC1A ACSL4 UGGT2 TMED5 DCTN4 GSPT1 AP3D1 SERPINH1 ATP7A NASP TXNL1 PPM1A STK24 ARFRP1 PLIN3 ERLIN2 PRRC2C RCC2 HOOK3 ANXA5 PLXDC2 TACC1 MALT1 TRIM25 HSPH1 SUN1 ITGA5 RTRAF RHBDD2 RBMX ARFIP1 EIF2S1 DNM2 S100A6 SMC4 TRIM28 YIPF5 ABCC1 EMC1 EBAG9 DNAJC7 LDHA ANXA1 SRSF4 EIF4A1 EIF4B ACAT2 ACTR1A ABCE1 SLC25A12 METAP1 RANBP6 SNX12 GPD2 PBK MAP1B RHOA RPL9 RPL22 ELOB FUBP3 PLAA RPS12 PDZD11 USP47 CALM2 RAB29 AP1G1 CNTNAP1 SLC34A3 KDELR2 PRKCI CAP1 PDE4DIP SLC35A2 CALR ADSL SNX1 SCAMP1 GTF3C4 ERMP1 VPS13B GOLGA3 IGFBP7 VDAC1 PRMT3 TMEM43 CHM PGRMC2 PRKCA ATL3 UBQLN1 LARP4 TGFBI SCPEP1 PSMD2 SNAP23 GLO1 IPO9 FAM219A VARS1 IDE PDCD4 TM9SF2 PSMC3 GOLPH3 FLNC COPA TAGLN2 HGS UBE2R2 RPSA BPNT1 NOSIP PSMD11 ZFPL1 NAPA SNRNP70 BCAS3 PBXIP1 RPL7 BRD9 UBFD1 GANAB GGH VPS35 DCAF7 ISOC1 SBDS HDAC2 PODXL CPNE1 GDI1 INPP5B SEC61A2 EPHX1 CPNE8 ACTN1 FASN RPL14 SLC30A5 GMPPA IFITM3 BCAP31 TMOD3 TRAPPC14 PRPF40A RNPS1 SLC7A1 GCC2 ARF5 COG5 BET1 BAG4 SEC24D FKBP2 SRPRA ZC3H15 TICAM2 NIBAN2 SMC3 PRKCSH AKR1B1 PLOD1 ATXN2L CAD TSLIG3A TAGLN PSMC2 CDK2 AHNAK EFTUD2 EPS15 GRB2 GLUL ANXA3 SLC1A5 SLC16A3 VPS45 CTTN ATP6V0A1 SH3GL1 PPP2R5E PTBP3 BASP1 CD46 DBNL MAP2K1 GAPDH EML4 USP9X DPYSL2 MYDGF KIDINS220 APP CYFIP1 HLA-A AKT1S1 G6PD SF3B3 EEF1D GNS DKC1 ARL2 CAPN2 HSPA1A VKORC1L1 GOLGA2 PTGR1 SRSF3 RPS13 GCC1 COPB2 EIF4EBP1 RPS15A HLCS NUCLEOLIN ARHGAP1 XRCC6 PTBP1 LGALS3 MLEC WDR1 TBC1D22A RPS18 COG1 RCN1 NQO1 KIAA2013 SEC23IP NSUN2 GAPVD1 PALM2AKAP2 OSBP PGAM1 RAB21 SVIL ZDHHC13 PI4KB EIF5B AARSD1 FAM114A1 SRM NIPAL1 SHC1 FAF2 RPL29 YWHAE PFKL TGM2 TMF1 NOB1 GSN ARIH1 HPCAL1 MGAT2 RAB3D TMED10 EIF2B2 TUBA1B CBS FNDC3B CCS XPO1 LGALS1 RPL10A UGP2 CBR1 INS-IGF2 MCC NOMO2 CARS1 NBEAL1 DNAJA1 MCM5 SCYL1 COPG1 PIR YWHAB RRM1 KPNA4 MGLL HNRNPU AMPD2 NUBP2 CAVIN1 SFT2D3 GOPC PEF1 PDIA6 CDK1 LGALS3BP ABHD13 TAF15 ADAM10 CPNE3 SNAP47 KCTD12 RAD23A COPS3 PLEKHA5 FARSB RPL8 ARHGAP17 DNM1L FUS GLOD4 COL8A1 DNAJC11 YWHAQ STT3B RAP2A STX12 M6PR ATG4B CAND1 LMNB1 GABARAPL1 RNF25 FBLN5 MISP HK1 PTGS1 VPS28 ERGIC1 B2M BSDC1 RPS17 TUBA1C GOLGA4 GOLM1 LMNA RARS1 CYCS BAG5 TRAPPC12 PDXK USP14 EEF1A2 SCARB2 TMEM168 RAB30 PFKM CHML OSMR SLC35B2 HNRNPK ADAM9 OGT TMX1 COL5A1 RBMXL1 RPS3A CSTB A2M MTHFD1 HAUS6 RPS8 S100A11 EPRS1 ITPRID2 PC MCM3 GDI2 CAPNS1 RPS27L P4HB ACSL3 SAFB CDC37 ANXA7 RPS21 EEF2 YTHDF3 STXBP5 TAX1BP1 ASPH FMNL1 CFL1 PRAF2 PSMC4 PDLIM7 NPEPPS SFPQ UQCR10 RTN3 CCT5 NUFIP2 CALCOCO1 MTPN SLC48A1 CKAP4 SLC38A5 GOSR1 ADPGK RPL38 SRSF7 RAD50 ARHGDIA CAPZA1 ACOT7 LPP TFCP2 MCM2 PDXDC1 MACF1 SUN3 IGF2BP3 NT5C2 XPO5 DHX32 MFF RIMOC1 TIA1 P3H4 NUMA1 FXR1 PSMC1 SND1 KPNA3 TMED2 PTPA HNRNPC PGK1 PSMA7 TMED8 HNRNPD CDV3 RAB18 BAG3 ATG9A NUP93 FAM177A1 RPS3 NUP85 PCM1 P3H1 P4HA3 MOCOS SEH1L PSMD12 LMAN2L YIPF6 SKIC3 LMAN1 DUSP3 CKB H4C1 AIMP2 OLA1 SNRNP27 CDH2 LMO7 TRIP11 RGP1 LOX SLC20A1 PSMB8 PKM ADI1 DIAPH1 MAN1B1 RAB5C SLC38A2 SCAMP4 DNAJB11 NDC1 SUGT1 SPTBN1 SYNCRIP TUFM MPST HNRNPUL2 TSPAN6 DDX17 MYL6 JPT2 SELENBP1 PLEC H2AC18 GPNMB TMEM165 NAP1L1 CISD1 SAR1B CCN1 NAPG PXDN CNN2 BRCC3 PLOD3 HSPA4L ZW10 ZC3H7A PFAS BKGD GALNT1 CLINT1 L1CAM OGDH CAPZB KHDRBS1 PDIA5 UBXN1 MTHFD1L ARL5B PCBP1 SPTLC1 FXR2 H3C15 AGPS MPG HDAC1 STRN CLASP2 RPAP3 P4HA1 PIK3R4 SRA1 GOLGA1 TXNRD1 RPL17 TKT DNAJB4 TIMM50 COASY HAUS7 H2BC18 IPO11 EBNA1BP2 ERO1A SORBS2 ANKLE2 EIF2A PLEKHH3 PRKAB1 RAI14 STIP1 EWSR1 DAB2 MIA2 TUBB OGFOD3 HNRNPDL ETF1 FNDC3A DAGLB RPL28 VAPB DNM1 HBS1L MCCC1 ACACA ATP5F1A UBA6 FKBP7 CUX1 GPRC5A KDELR3 SKIC8 GHDC MAP4 TXNDC5 ALDH1A2 KPNB1 COG2 HM13 TOMM70 RPL10 TBC1D9B PSMA6 NSF PSMD5 DHX9 GLUD1 PHGDH RPL18A AP3M1 SPCS2 MYH9 ABLIM1 SRI ACTR2 AHNAK2 CTSZ TMBIM1 ATP6V1B2 CPS1 TMED9 UMPS PRRC1 IST1 EIF4H CFH RPL13A RBM4 EIF3G GET4 TRAP1 COL25A1 FAM120B CUTA GNAS TTC38 STAM SON CSRP2 GBF1 SRSF11 TOR1AIP1 WIPI2 YKT6 NPLOC4 P4HA2 RECQL RHEB SRRM2 CLTB CPD RUVBL2 AK2 RPL3 ENDOD1 GALNT2 PSMF1 PAPSS1 RPL36 STAT5B TPM4 XRCC5 THOP1 ATP6V1H GPHN OTUB1 PSMB2 CDK5 SUB1 SEC23A MTMR14 RPS4X ERAL1 IKBIP SCAMP3 GSTM3 NACA DDX19A FERMT1 PSMB7 SLC35B3 NUP214 SEC16A PSMA1 ADH5 SKIC2 TFRC SYNPO AGFG1 CTNNA1 ANTXR1 RPS23 TRAPPC11 NME2 CCPG1 BAG2 CLASP1 DSG2 TBC1D4 PRMT1 PPP1R12A IGF2R ETFA YIF1B PRDX6 PARP1 QNG1 MCAM RPS14 COPG2 EIF3H SLC61A1 CLCC1 RNH1 TUBB6 TPD52 PDCD6IP ILF3 RTN4 ATP6V0A2 NCSTN PDE4D EXT2 RPLP0 CCDC6 RPL34 YWHAZ RAB10 RPS6KA1 CSRP1 RBM3 RAP1B GART LAPTM4A CSE1L DHCR7 SERPINB5 SDHA RPS16 SEC24B NUP210 SEPTIN2 EIF3CL GBP1 CISD2 RRBP1 ST13 HNRNPH2 PPP2R1A TUBGCP2 CAPN1 TRIM4 AP4E1 ATG7 RMDN3 OSBPL9 NOP56

Column: 41586_2023_6657_MOESM9_ESM.xlsx-APEX2-YIPF4-Gene_Symbol
Genes (1489): TNS3 RNH1 HDGF CLU EPHX1 EIF3K PNN SERPINB6 YWHAG TOMM20 FARSB PKM LIMCH1 PGK1 BAG3 DYNC1I2 DAG1 SPR TMEM245 C5orf15 TRIM25 PTGS2 SNU13 DGKA NR3C1 VARS1 RPS27L UPF1 HCFC1 CCDC6 SLC26A2 RAB10 EPB41L2 TXNDC15 YWHAH GANAB NLN FHL1 ALDH9A1 TIAL1 PLAA IRAK1 TGM2 RTN3 SNX9 LEMD3 MAGOHB CTTN SNCA COG3 CARHSP1 GBP1 PRDX2 FAM133B TECR TBCE SMAD9 RPL9 RPS18 COL4A2 RPL7 SMC4 IGBP1 CPNE3 RPS25 LARS1 IST1 OPA1 KTN1 RPL29 MTPN ROCK2 ADAR CUX1 ATP5PB RBM22 EIF2A EIF3L TBC1D22A DDB2 RAC1 CTSZ SGCE PGRMC1 MAGED2 PMM2 ZC3H15 CCNB1 UBA1 RPL10 SRPRA SND1 COPB1 CD55 FABP5 VDAC1 NPM1 SNRPB RABGAP1 RFC2 FTO VKORC1L1 NRDC RPL5 VDAC2 PRKACA FTSJ1 DYNLT1 GOLGB1 IDE GLG1 MOCOS CD59 C8orf33 NOL3 MSMO1 RAB2A GIGYF2 HDAC2 HMOX2 CDK5RAP2 AIFM1 CLUH SDC2 CNTNAP1 COPE VAMP2 PPP1R2B TAGLN2 STT3A LRBA COX4I1 PYGL HARS1 WDR77 PLK1 PPP2R1A CCT7 ASPH CFL1 FMC1 NECTIN3 NONO A2M SEC24A STK26 PSMD14 PSMA4 PFKM TMEM43 SMPD4 LANCL1 GLUD1 MYDGF PLA2G4A RAB3GAP2 CALR RPL4 LTA4H LAMP1 SCD KIF15 DDB1 PAPSS1 HBS1L MTOR LNPEP CD44 ACTR1A RAB18 RNPEP BZW2 PPP1CB PRDX6 NSUN2 ERGIC1 HNRNPM RRAGC DDX17 DHX36 CDK1 IKBKG FADS1 FBXO30 ISOC1 CPT1A ARMH3 DCTN2 RBMX ILK CS LAMC1 XRCC6 OSMR TBCB MYH10 HACD3 TMEM165 BCAT1 TBL1XR1 STOM VPS53 PDIA4 SH3BP4 HSPA1A SEC24B ACADVL PRKCI FLNB ACAT2 ARF5 PGAM1 PODXL CYB5R3 PHPT1 PNPLA6 RPS14 APRT ABLIM1 GORASP1 CALCOCO1 ENDOD1 PPP5C CHCHD3 ZDHHC3 DRG1 ZW10 YIPF5 SORBS2 TAF15 MALT1 SYAP1 TXLNG HNRNPK ZNF207 LDLR DNM2 RHOA ADI1 ACAA2 SUGT1 UBE4B EIF4A3 RTN4 UGDH LGALS1 ZC3HAV1 ANXA11 TXNDC12 FBL DDX19B FAF2 CAT ESYT1 SELENBP1 FDPS IGFBP7 TIPRL DPYSL2 UPF3B NME1 MLEC CANX SEC16A KLC1 GSTM3 GOPC SAFB IQGAP1 EIF3J ZCCHC17 PPP2R5D BSDC1 TTC38 GOLGA5 GTPBP1 SNRNP70 SLC39A14 DPYSL3 ESYT2 PARK7 STX12 RPL10A KLC2 TMX1 PRPF40A TPBG ARFGAP1 EEF1D CYCS PCCA PHB1 SRSF11 EIF3E SRSF3 MAT2A GSTM1 SLC25A3 ARMCX3 OGT ATXN10 IGF2BP3 OTUB1 TAP1 NDFIP1 ANXA7 NPLOC4 PLXNB2 RAI14 ACOT7 CD63 ILF3 DHFR AKR1A1 ACTA1 RAB21 DNAJC21 DTYMK RPL6 COG1 ACTN1 GBF1 LDHA GMPS ZNRF2 LIMA1 ANKLE2 ETHE1 UFC1 COG8 STRAP SLC30A5 GOLGA1 NUP155 RTCB BET1 CAD LPCAT1 LRRC47 ACTL6A IAH1 NCAPD2 HLA-C MATR3 PRKDC CNIH4 ARL6IP5 SLC25A6 AK2 PSAP VOPP1 COASY EIF3G CHORDC1 UBR4 XRCC5 PGM3 NOSIP UCK2 SPAG9 EMD NME2 PPAT NSDHL DNAJC11 KIAA0319L PC RPL27A COG2 HNRNPA1 RPS6 RPS11 CLTA NUP133 EDIL3 ATP5F1A ZDHHC17 RPLP0 PIK3R4 MYCBP2 ARF6 EIF5A FSCN1 GFAP EPHA2 DNAJC9 GARS1 TACC1 YIPF3 RAB32 NCAPH PDCD6 PSMC3 CDC27 VPS29 CDK6 BUD23 GCN1 PBK AKR1C2 IARS1 ADD1 ARL6IP4 SCAMP3 WIPI2 RSL1D1 ABCE1 VAT1 SACM1L MPG PTBP1 TGFBI RPL28 HSPH1 ACLY PLEKHA2 PPP2R1B NCOA4 PCID2 AKAP13 UBFD1 EIF6 MYO1C RPRD2 PTGS1 TMPO PALM2AKAP2 TGFB1 PCYOX1 NAA50 UBE2Z DHX9 TSPO TRIP10 PRDX1 NIBAN2 SUB1 GOSR1 DLST PGAM5 SEC61A2 RHEB CAPZB MCCC1 HSPE1 PREP IMPDH2 PLOD2 OGFOD3 VCP ARL5B RBM3 GBE1 PCNA PPP2R2A GNL3 RDX PALLD ARCN1 P4HA1 BASP1 FUBP1 LMAN1 SLC3A2 EIF2S3 LITAF SEC22B PLEC AHNAK ADSS2 SUMO1 PPIA NPR3 ITCH SEC31A CRKL ACACB RANBP1 LRRFIP1 DNAJC8 SORD RPS16 YWHAB SCCPDH NUCB1 PTBP3 BCAR1 RPS23 SMAD4 RCN1 NIBAN1 TPM3 RPL13 CISD2 CDC42 TMEM109 CNPY3 HAT1 RPS15A WDR81 CARM1 RPS13 BUB3 ABCF1 NUP54 ARFRP1 PCDH7 CNOT12 USO1 L1CAM AP1B1 TPI1 AURKA EIF5 RPS3 ADSL DSTN RPS9 SAR1B KCTD12 MISP DAB2 NENF ACSL3 RNFT1 H1-4 CISD1 CAPZA1 HNRNPA3 TMED2 CRIP1 CLPTM1 VAPB ERP44 GJA1 YWHAE FHL2 PRMT5 OSBPL10 VTN CPS1 GCLM TKT DCK COL12A1 CYP4F11 TFRC PXDN RBMS2 TMED4 WDR11 GET3 SLC35A2 TFG IKBIP NUCB2 HYOU1 PLOD1 PRRC2C RPL18A CSDE1 HBD SPTBN1 IMMT P3H1 ELAVL1 TK1 ECE1 HINT1 HBA1 RACK1 EDC4 PPP2CB TRIM28 EIF4G2 RPS21 ELP1 SNX3 MMS19 SRSF1 UBAP2 EIF5B SF3B1 TOR1AIP1 EIF4A1 TM9SF2 CFH ARFGAP2 HNRNPAB BCAP31 ALDH3A1 DHCR7 MTCH2 HLA-A IPO5 STIP1 P3H2 MLST8 RCC2 TYMS SCRN1 ARFIP1 SEC63 GOLGA4 BLZF1 RRBP1 NOL9 KPNB1 TBCA ARL1 TMED9 U2AF1 ARFGAP3 CTPS2 EIF1AY INTS6 RBM39 GNPDA1 ATP5F1B AKAP1 VPS26C SHTN1 RPL38 CHMP5 CALCOCO2 CCT6A CSRP2 SLC25A12 RPS5 FBLN5 SEMG2 DDX3X B2M OSBPL8 HNRNPC PRKAR2A PUM1 DHX15 GOLGA3 G6PD CLTB SEPTIN9 TMBIM1 PLOD3 PCBP2 GNAS EIF4G1 NUP93 MYH9 FUBP3 PRKCA EXOC2 EFTUD2 YTHDF3 STMN1 GAPDH CIAPIN1 SLC1A5 DNM1L KHDRBS1 RPL19 RAB1B PLS3 PLEKHA5 RBMXL1 H3C15 COPG2 TUBB6 AARSD1 VBP1 NAA15 PSMD12 SGMS1 TIMM50 OSBPL9 UBXN4 YARS1 USP10 RAB14 ANXA3 OCRL CLTC ATP6V1H ANOS1 APP CDK2 KEAP1 SEMA3C PYM1 ANP32B UBA3 TMEM263 RAB5C PDAP1 RECQL DUSP3 DRG2 RRM1 SLC2A1 SLC4A2 MYG1 C1QBP TPD52 AP1G1 C1orf35 GOLPH3L DDX18 NUF2 NUP88 TBL2 YES1 FLNA PDLIM7 KARS1 GLRX3 CDH2 RPS8 GTF2I RAB3GAP1 ETF1 RPS6KA3 SCAF11 SSR1 CCDC47 NPEPPS EGFR OSBP SNRNP27 ATP6V0D1 PAFAH1B1 RAB7A RAB23 UBXN1 NANS FKBP9 CEP131 CERT1 TNIK GSTP1 ECHS1 PRPF31 POR NUCLEOLIN COLGALT1 PRMT1 MYO1E CPNE1 ACTR3 PMPCB STAT1 ZPR1 FUS PSMA5 VDAC3 TPP2 HSPA9 UBE2R2 GLS ACTN4 MPZL1 PRKCSH NUBP1 LGALS3 ADH5 GPX8 HSD17B10 CDK4 HSPA8 STRN DNAJA1 VPS26A TIGAR RPL17 PAIP1 TMOD3 METAP1 LPL ZYX KIF13A TCOF1 DDOST ALDH3A2 TUBA1A RAB6A XPNPEP1 CSK MIA3 HNRNPH2 TUBA1C P4HB ALDH1A2 CSTB NT5C3A TICAM2 HEXB SLC38A5 SRP54 PDHB CARS1 PGRMC2 TBC1D15 LAP3 RPL15 DYM RUVBL1 COG7 DDX6 RPS2 LMNB1 GSTO1 RPL13A AKR1B1 ARHGAP1 FHL3 STAT6 PPA1 PSMB8 PSMB5 GORAB SLC35E3 GFPT1 ACOX1 PPME1 PEBP1 LMNA CCT3 SPART BUB1B ACTG1 UBAP2L SLC7A5 HSPA5 FKBP4 H2AC11 PDIA6 CTTNBP2NL HNRNPUL1 PDCD5 PDHA1 DNAJC13 HSPA4L PI4KB F5 CRIP2 SFN HACL2 AHCYL1 AGTRAP HK1 CDKAL1 GRHPR GSTCD RPS26 COG6 MAPRE1 SRM ENO1 SRI PA2G4 WBP2 HNRNPH3 APLP2 MARCKS PCCB SUN1 TTC1 AP3B1 HUWE1 RPL22 HNRNPL LMO7 CORO1C ELOC NUFIP2 NUP85 TUT7 CLIC1 EEF1B2 HSP90AB1 NASP SEC22A AHI1 NBEAL1 ABCB6 SRRM2 YWHAQ POMGNT1 ANP32E JPT2 PAICS RBBP6 RAB3D LAMB1 MYL6 DBN1 COTL1 PITPNB UFSP2 EIF3B CLASP1 TWF1 DDX1 SYNCRIP YKT6 HNRNPR PTPN11 SURF4 PSMA1 DNMBP ATP7A GLRX TPX2 NUP214 SEPTIN10 TCF25 RAB5A SLC16A3 ERO1A GCC2 PI4K2A CPSF7 PEF1 GDI2 CNN2 GPD2 LARP4 LAMTOR1 PSMB1 TMOD2 FIGNL1 CD46 NEK9 MYL12B TCP1 HNRNPF PFKP EIF3D USP8 PRPF19 ARFIP2 CBS CAV1 IDH1 TWF2 CSRP1 ARHGAP18 ACTR2 STX16 STRN4 ILF2 YIF1B THBS1 HDLBP SERBP1 PRDX5 SLC19A1 BCLAF1 PRKAR1A RAB11B ATP6V1B2 DCTPP1 XPO1 ARL3 STAT3 COPS2 RPS19 GOLM1 HSPB1 RUVBL2 FSTL1 CLINT1 ADK RAN MYOF RBM4 HNRNPDL CPD PON2 RPA1 COA6 CLCC1 DNAJC7 HADHA PRDX4 BAG2 COX5B RAB5B BRCC3 P3H3 RPL23 MAPKAPK3 DDX46 AARS1 SMC2 DYNLL1 AP2M1 NAMPT GORASP2 ATAD3A NAPA TUFM CLASP2 S100A10 TOP2A CAPN1 CCT8 PSMD13 CSE1L COPB2 PCBP1 TMED10 DDX5 PABPC1 MT-CO2 DAZAP1 CAVIN1 ASNS HLA-B RPS27 HSPA13 NMRAL1 CDC123 PRPF38A FBN1 TXNRD1 TOE1 RPL7A SSR4 SFPQ DBNL SPCS2 PDE3A NUP43 EPRS1 SLC35B2 CKB CAPN2 ACP1 NOP56 NAA10 ANTXR1 PRPS1 ZFPL1 SRPRB NOMO2 GABARAPL1 HNRNPD RPS3A PSMB2 RAB1A PSMC4 ATG3 CDKN2A ERLIN1 LPP NDRG1 TM9SF1 SF3B3 NNT EIF3F CDC37 NRAS DNAJA2 CAPRIN1 RARS1 PSMA6 ANXA5 ATL3 EFHD2 ELOB HSPBP1 KIF1B TUBB RANGAP1 RPL14 PARP1 CCT2 NFKB2 TMEM168 IPO7 CD2AP FERMT2 CC2D1A GART NHLRC2 NUP37 H4C1 PIR GALNT7 SPAG7 ALDOC RAP1GDS1 PGD SCARB2 PPP1R12A CLPTM1L PSMA2 TXLNA S100A4 CYC1 H2AZ1 GSPT1 RPLP2 ATP6V0A2 XPOT PSMC6 SRRM1 CCDC86 MAP7D2 MTDH USP47 PTRH2 ADO PFN1 NMD3 CCT5 RIC1 PRRC1 HPRT1 ATXN2L RPS7 H1-2 APEH PTGR1 ALDH7A1 LASP1 LUZP1 CTPS1 SIGMAR1 NAPG FXR1 RPSA RAB34 RCN2 VIM NUMA1 SLC35E1 OXCT1 CAST FKBP10 RPL3 FNDC3A AFAP1 DNAJB4 SEPTIN8 PLIN3 DYNC1H1 GAPVD1 SEC23B TPD52L1 CRTAP SEC24D SNED1 SLC30A6 TPT1 TRAP1 MADD COG5 PBXIP1 PTPN1 SAR1A CAPN7 SRP72 PHF5A SYNGR2 PSMC1 EML4 TSLIG3A TMX3 SEPTIN7 TAGLN GOLPH3 ANXA1 STX5 YY2 EIF2S1 PSME1 TARS1 IPO9 PLD3 VPS35 SHMT1 SUPT16H ABCF2 SLC25A5 FADS2 RNF114 TRIP11 PSIP1 CLIP4 RPS24 RELA DYNC2I1 MACROH2A1 TUBGCP2 PSMD3 UBE2L3 H2BC18 EZR SEC61B USP32 SQSTM1 UCHL5 VCL TXN BAG5 EMC1 AHCY COPG1 OLA1 ALDH1B1 SCFD1 LRPAP1 FEN1 RPN1 UBE2M ACIN1 CSTF1 CYTH2 RAP2A TMEM33 MSN MCAM UQCRC2 ALDOA NSF PPP2R5E ERP29 ATP1A1 ABCF3 CORO1B SPTLC1 NQO1 CLNS1A SEC24C SERPINH1 RBM14 CDK13 MTHFD1 LMAN2L MAP1S MCM3 PTP4A1 PGLS ACBD3 ATP6V1A YBX1 AMPD2 MAP4 RPS12 TM9SF3 HNRNPUL2 RPL34 PDLIM5 KHSRP PDCD6IP GSK3A CACYBP LAPTM4B ARL8B LMAN2 TMEM222 ARPP19 PSMD2 TPM1 HSP90B1 TMF1 PSMC2 PRDX3 TSG101 PPP3CA PNPO USP9X EIF3CL USP5 MAP1B DSG2 GNAI2 SLC34A3 PDE4D RPS4X FASN HNRNPH1 SLC39A7 FLNC S100A11 PSMA7 HSD17B11 COPZ1 ZC3HAV1L STEAP4 CDV3 AGFG1 TOMM40 VRK2 S100A6 THUMPD3 USP14 RER1 YBX3 YWHAZ SEC23IP GALNT2 MAP7 NMT1 CKAP4 WDR1 PABPC4 GSR SDHA PVR SNX1 FAM114A1 SCAMP1 RPL11 TMEM59 PSMD5 BST2 EWSR1 CAND1 SNX12 NUDC ERGIC2 RPE VAPA HDAC1 ACO1 EEF1G ANXA2 GDI1 RPL24 PFAS CTNNA1 ICMT SH3GL1 SH3PXD2B FN1 SERPINB5 IFT20 NACA ARF4 GLOD4 TRIP6 AIP ELAC2 RPL35 TUBB4B ABI2 RHOB IPO4 BOLA2 PSMB7 PTGES3 UBC CMPK1 ACAT1 PCMT1 TRIP13 FAM114A2 PSMD4 PTPRJ PAQR3 SLC38A2 AGPS DLGAP4 HSPD1 TNPO1 REEP4 HSD17B4 DFFA GNAI3 RAB13 ZMPSTE24 CALD1 AKAP12 PDIA3 CALU YIPF4 MACF1 AGPAT1 PPIB FMR1 MCFD2 TTLL12 ATP2C1 TRIM16 STT3B SELENOS HSP90AA1 KPNA3 TPM4 PTPA ATG7 LRRC59 RSRC2 ANXA6 CHUK SLC16A1 TES EIF4B SMOC1 PDXDC1 LZTFL1 ARF3 CAPG GOLGA2 EIF4A2 NOLC1 U2AF2 H1-5 LGALS3BP RPL21 ITGB1 RPL18 TXNDC5 EXT2 FAM120A AHNAK2 CAP1 TLN1 CAPNS1 MCM5 ZRANB2 G3BP1 LDHB GGCT CMBL AP1M1 FLII OTULINL LYPLA2 TMED5 HNRNPA0 FAM177A1 RAP1B ZDHHC13 ERAL1 MAPK1 HNRNPU TM9SF4 COL5A1 SNAP23 KPNA2 OXR1 TSC2 MPRIP GATD3 SOD1 CBR1 BZW1 TXNL1 MAN1B1 PSMB6 FAM50A BAG4 PSMD1 MTMR1 COPA KIF5B COG4 PHGDH TIA1 UGP2 NUDT5 DUT SPTAN1 NT5DC1 P3H4 COL3A1 CAPZA2 TAX1BP1 LARP1 SEC23A TMX2 CNN3 NUP210 RANBP2 TJP1 DDX21 TUBA4A CYP51A1 EIF4H EPPK1 EXOC4 MYH11 RAD23B DPM1 VTA1 ATP2A2

Column: 41586_2023_6657_MOESM4_ESM.xlsx-Golgi_protein_TM_annotations-Gene_Symbol
Caption: to nutrient starvation (Earle’s balanced salt solution (EBSS) treatment or amino acid withdrawal) for **1**  Total proteome analysis for WT and ATG7−/− HEK293 cells with or without 12-h EBSS treatment and total proteome analysis of WT, FIP200−/− and YIPF4−/− HEK293 cells with or without amino acid withdrawal (12 h). This table also contains Golgi protein transmembrane segment annotations. Relevant to Figs. 1 and 5 and Extended Data Figs. 1, 2 and 10. In .xlsx format. Details of the experiment underlying this data are provided in a tab in the table
Genes (56): POFUT4 GOSR1 RER1 CHSY1 UXS1 YIPF6 MGAT2 B4GALT3 SEC22B CHPF SLC35B2 TMED5 MAN1A2 TMED1 GALNT3 GALNT7 ZDHHC3 ZDHHC21 GLCE ST3GAL4 FUT8 TMED9 NDST1 CHPF2 B3GAT3 GALNT2 TMEM167B BPNT2 TMEM230 ZDHHC13 STX6 GLG1 MGAT1 ZFPL1 YIPF1 ATP2C1 EXTL3 TMED2 TM9SF4 POMGNT1 TMEM115 MANEA CHST14 TMED10 CHSY3 GOLGB1 SLC35A1 RXYLT1 FAM20B GOLIM4 UST MGAT5 GOLGA5 MAN1A1 MAN2A1 B4GALT4

Column: 41586_2023_6657_MOESM17_ESM.xlsx-Extended_data_fig_10d-Golgiphagy_cargo_western_blot_quantification
Caption: **Source Data**  Source Data Extended Data Fig. 10
Genes (5): GALNT2 YIPF3 YIPF4 TMEM115 MAN2A1
